Paper: PMC5719338
Gene lists read by software from the paper's tables and supplementary files (Rummagene). Names were converted to human gene symbols, whatever the organism studied; row order is not kept.

Column: v1.xml-TABLE_I-Unnamed_0
Genes (12): ANO1 ATM BRCA1 BRCA2 CHEK2 COL1A1 PPFIA2 PTEN RAD51 RB1 TCN1 TP53
